Paper: PMC2238997
Gene lists read by software from the paper's tables and supplementary files (Rummagene). Names were converted to human gene symbols, whatever the organism studied; row order is not kept.

Column: gkm959.nxml--Gene
Caption: absence or presence of an ARE or the number of the overlapping pentamer repeats (**Table 1**)  ARE orthologs with ARE variations: examples of those with three or more ARE score differenceaFUT1PIM1DUSP11NUFIP1SLC11A1BET1TMEM53KIF1CKATNAL1OSMRSLC25A32PNOCSLC1A7XKR8EVA1ETV6PPP1R15APLEKHA8PADI2UTB18TNFRSF 11BTRPM2THEM4SLC17A6TRPS1ADAM2CD69TANKICAM1BIRC3CBLN3FOXP1FGL2LEO1PRKX
Genes (33): ADAM2, BET1, BIRC3, CBLN3, CD69, DUSP11, ETV6, FGL2, FOXP1, FUT1, ICAM1, KATNAL1, KIF1C, LEO1, MPZL2, NUFIP1, OSMR, PADI2, PIM1, PLEKHA8, PNOC, PPP1R15A, PRKX, SLC11A1, SLC17A6, SLC1A7, SLC25A32, TANK, THEM4, TMEM53, TRPM2, TRPS1, XKR8
